Paper: PMC12517529
Source: Rummagene, which extracts columns of genes from supplementary tables. Genes are given as human symbols even where the study used another organism, and not in the table's order.

Column: pone.0333173.s001.pdf-12-Unnamed_0
Genes (6): ACE, CIT, CYCS, KAT2B, NUP214, TCOF1
